Paper: PMC11068137
Gene lists read by software from the paper's tables and supplementary files (Rummagene). Names were converted to human gene symbols, whatever the organism studied; row order is not kept.

Column: hc9-8-e0437-s001.pdf-3-TP53
Genes (15): TSC2 ALB GLI2 EEF1A1 BRD7 APOB KEAP1 CTNNB1 RP1L1 IL6ST COL22A1 AHCTF1 ARID2 NFE2L2 ARID1A

Column: hc9-8-e0437-s002.xlsx-SuppTable3_DEGs_GeneNames-Table_S3_Genes_significantly_differentially_expressed_in_doxorubicin-; hc9-8-e0437-s002.xlsx-SuppTable3_DEGs_GeneNames-Unnamed_1
Genes (175): CABLES1 SETMAR CTSE NR1I2 NLGN1 GBP3 COL2A1 ABCA8 CCL16 MT1G MYBPC1 LYPD6 RBM46 FAS DNAH12 PRTG LEAP2 CYP3A4 NUDT19 SOX11 BIRC3 LECT2 CYP27A1 SERPINA3 TTN SALL4 JAML DMTN MT1X BASP1 DLK1 SMIM19 UGT1A1 MPZL3 PLEKHG1 VSIG10L MPZL2 ALDH3A1 ZNF716 ITM2A TMEM59L CEACAM1 DOCK8 SLC39A5 BCAS1 RBP2 ALDOB MYORG RAB7B ABCA6 CHST3 BCL11A CDCA7L TMT1B HRC CKB NEBL PWP2 MOXD1 SLC6A4 AFAP1 HAO1 FLRT2 ADAM32 FAM20A YES1 ITGA2 BTNL8 FYN MT1A MYL12B CCDC8 MDC1 PCSK5 CAMK2N1 PTK7 RUNDC3B TANC2 MOGAT3 SOWAHA ZFP36 ADGRB3 FREM2 MYO5B KRT20 TGM2 CYP2C19 AQP9 LAMA2 FBLN2 TRIM15 CYP4F12 ERAP2 UNC5CL CAPN12 CT45A1 TLDC2 PRRX1 UGT2B10 CDHR2 NOTCH3 MAP1A MPP1 SLC5A9 SPOCK2 ADIRF AKAP19 PRODH2 MACC1 CES2 RASSF6 LIMD2 ERAP1 ACSL5 OTC SLC22A11 PREX2 NALF1 CRABP2 NHERF4 NUGGC S100A9 MTM1 CYP2S1 EPS8L3 FBN1 SERPINA11 PCP4L1 ASGR1 CYP2C9 PCDH7 AOC1 PDE10A ABCB1 PODXL SRGN PCDH1 CEMIP LYZ CIDEC AADAC KIF1A KRT12 WNK3 MARK1 EREG TENM4 NEFL AKR1C4 GIMAP2 GSAP IDNK PTPRD FSCN1 TSPAN8 DIO2 UAP1L1 EDIL3 AKR1C8 PLK3 RIMKLB VCAN AFM TFEC ITGBL1 GPD1 CYBA LGI2 GK CRLF1 FOXQ1 LBH MRC2 SHROOM1 SULT1E1

Column: hc9-8-e0437-s003.xlsx-Sheet1-Table_S4_List_of_frequently_mutated_genes_in_HCC_The_Cancer_Genome_Atlas_Research_Network_Cell_2017
Genes (43): ARID2 PTEN NFE2L2 IWS1 LZTR1 COL22A1 CREB3L3 BAP1 CDKN2A EEF1A1 DYRK1A CRIP3 TGFB1 ARID1A APOB H1-2 SMARCA4 IDH1 RPS6KA3 CTNNB1 OR2T2 KEAP1 CCT3 AHCTF1 AZIN1 ACVR2A PIK3CA TSC2 AXIN1 NRAS RP1L1 ALB ACP4 BRD7 RB1 IL6ST GRIA1 GPATCH4 JAK1 KRAS SF3B1 GLI2 TP53
